Paper: PMC2832587
Gene lists read by software from the paper's tables and supplementary files (Rummagene). Names were converted to human gene symbols, whatever the organism studied; row order is not kept.

Column: v1.xml-Table_3-Genes_whose_expression_was_increased_in_mDCs
Genes (15): CCL5 CCR7 CD40 CD80 CD83 CD86 CXCL10 CXCL11 CXCR4 HLA-A HLA-B ICAM1 IL1B IL6 LAMP3

Column: v1.xml-Table_3-Unnamed_4
Genes (13): AP2A2 CCR1 CCR2 CD14 CD1B CD1C CLEC10A HLA-DMA HLA-DPA1 HLA-DPB1 HLA-DQB1 HLA-DRA HLA-DRB1
